Paper: PMC11152787
Gene lists read by software from the paper's tables and supplementary files (Rummagene). Names were converted to human gene symbols, whatever the organism studied; row order is not kept.

Column: ee9-8-e313.nxml-Table_3-Gene
Genes (18): NOTCH1, CBFA2T3, APC, SMARCB1, CARS1, RB1, NPM1, TSC2, SDHB, WRN, PTEN, NF1, TSC1, PML, FH, FOXP1, RUNX1, TCF3

Column: ee9-8-e313.nxml-Table_5-Gene
Genes (7): TCF3, FH, PML, NOTCH1, FOXP1, SMARCA4, WRN
